Paper: PMC10770164
Source: Rummagene, which extracts columns of genes from supplementary tables. Genes are given as human symbols even where the study used another organism, and not in the table's order.

Column: 42003_2023_5733_MOESM4_ESM.xlsx-Fig_2A_3A_4A-Expression_of_Cytokines_and_Surface_Proteins_2A
Caption: In-house single-cell RNA sequencing data are deposited in the Gene Expression Omnibus (Accession No. GSE2323**1**)  Supplementary Data 1
Genes (49): ANPEP, CCL2, CCL4, CCL5, CD40, CD44, CDH1, CDH2, CSF3, CXCL1, CXCL10, CXCL12, CXCL14, CXCL16, CXCL17, CXCL6, CXCL8, EGFL6, EGR1, FGFR1, GAS6, GPC3, IFNGR2, IL11, IL11RA, IL13RA2, IL18, IL1B, IL24, IL32, IL6ST, ITGAV, LDLR, LIF, LTB, MCAM, MMP9, MUC1, MYDGF, PDGFC, PGF, PLAUR, SDC2, TGFB1, TGFBI, TNFRSF10B, TNFRSF1A, TNFSF10, WT1

Column: 42003_2023_5733_MOESM4_ESM.xlsx-Fig_2A_3A_4A-Expression_of_Cytokines_and_Surface_Proteins_3A
Caption: In-house single-cell RNA sequencing data are deposited in the Gene Expression Omnibus (Accession No. GSE2323**1**)  Supplementary Data 1
Genes (40): ANPEP, AXL, CCL20, CCL22, CCL5, CCR7, CD40, CD44, CSF3, CXCL1, CXCL10, CXCL11, CXCL13, CXCL16, CXCL2, CXCL3, CXCL5, CXCL8, CXCL9, EGR1, IL18, IL1A, IL1B, IL1RN, IL23A, IL2RA, IL32, IL6, IL7R, LTB, MET, NFKB1, OSM, PLAUR, SDC2, TGFBR1, TNF, TNFRSF1B, TNFSF10, VEGFA

Column: 42003_2023_5733_MOESM4_ESM.xlsx-Fig_2A_3A_4A-Expression_of_Cytokines_and_Surface_Proteins_4A
Caption: In-house single-cell RNA sequencing data are deposited in the Gene Expression Omnibus (Accession No. GSE2323**1**)  Supplementary Data 1
Genes (43): APP, CCL20, CCL3, CCL3L3, CCL4, CCL4L2, CCL5, CCR2, CCR5, CCR7, CD27, CD40LG, CD44, CSF1, CXCL13, CXCR3, CXCR4, CXCR6, EGR1, FASLG, GZMA, GZMB, IFNG, IL10RB, IL16, IL2RB, IL2RG, IL32, IL7R, LAG3, LTA, LTB, NFKB1, PDCD1, PRF1, SDC2, TGFB1, TNF, TNFSF10, TNFSF14, TNFSF4, XCL1, XCL2

Column: 42003_2023_5733_MOESM4_ESM.xlsx-Fig_2B_4B-Correlations_between_inferred_TF_activities_and_SP_cytokine_expression
Caption: In-house single-cell RNA sequencing data are deposited in the Gene Expression Omnibus (Accession No. GSE2323**1**)  Supplementary Data 1
Genes (40): CCL3, CCL4, CCL4L2, CCL5, CD27, CD44, CD8A, CDH2, CXCL1, CXCL12, CXCL13, CXCL6, CXCL8, CXCR4, CXCR6, EGFL6, EGR1, FASLG, FGFR1, GAS6, GPC3, GZMA, IL11RA, IL1B, IL24, IL32, IL7R, LAG3, LIF, LTB, MCAM, MYDGF, NFKB1, PDGFC, PGF, PLAUR, PRF1, TGFBI, TNFSF10, XCL1

Column: 42003_2023_5733_MOESM4_ESM.xlsx-Fig_6B-Spatial_Autocorrelation
Caption: In-house single-cell RNA sequencing data are deposited in the Gene Expression Omnibus (Accession No. GSE2323**1**)  Supplementary Data 1
Genes (35): ACTA2, ALDH1A3, CCL14, CCL18, CCL2, CCL20, CCL21, CD14, CD163, CD4, CD68, CD79A, COL1A1, CXCL10, CXCL12, CXCL14, CXCL17, CXCL8, CXCR4, EGFL6, EGR1, EPCAM, FGFR3, FLT1, GAS6, IL32, LRP1, MCAM, MUC1, PDGFRB, PECAM1, TGFBI, TNFRSF1B, TNFSF10, VEGFA
